Source: Rummagene, which extracts columns of genes from supplementary tables. Genes are given as human symbols even where the study used another organism, and not in the table's order.

Genes (6): DNAJC21, MRPL12, NDST1, SACM1L, SLX9, VPS39
Column: ACEL-17-e12749-s012.xlsx-LE_categories-Unnamed_4
Caption: list included 473 gene‐knockouts with altered dietary restriction response (5% FDR; Figure 2c; Data **S2**)  Click here for additional data file

Paper: PMC5946063
